Paper: PMC4430854
Gene lists read by software from the paper's tables and supplementary files (Rummagene). Names were converted to human gene symbols, whatever the organism studied; row order is not kept.

Column: v1.xml-Table_1-Spliceosome_Genes
Genes (30): CLK1 CLK3 CPSF4 HNRNPA1 HNRNPA2B1 HNRNPC HNRNPD HNRNPH1 HNRNPM PCBP2 PRPF40A PTBP1 PTBP2 RBM39 RNMT SF3B3 SNRNP70 SNRPG SRSF10 SRSF11 SRSF2 SRSF7 TCERG1 THOC1 THOC2 U2AF1 U2AF1L4 U2AF2 YBX1 ZMAT2

Column: v1.xml-Table_1-Recurrently_Mutated_Genes_in_MDS_AML
Genes (14): AKAP13 ARAP2 BCOR DIS3 GNAS KDM6A KMT2D NCOR1 NPM1 SCARB1 SRSF2 U2AF1 U2AF2 ZC3H18
